Gene lists read by software from the paper's tables and supplementary files (Rummagene). Names were converted to human gene symbols, whatever the organism studied; row order is not kept.

Genes (6): CHD8 MECP2 NLGN3 PTEN SHANK3 UBE3A
Column: fnmol-15-922840.nxml--Genes
Caption: and repetitive activities have also been employed to validate the mouse models of ASD (**Table 1**)  Patients’ phenotypes, as well as phenotypes and rescue strategies shown in ASD mouse modelsSHANK3CNTNAP2 (NRXN4)NLGN3PTENTSC1/TSC2UBE3ACHD8MECP2

Paper: PMC9206533
